Source: Rummagene, which extracts columns of genes from supplementary tables. Genes are given as human symbols even where the study used another organism, and not in the table's order.

Genes (39): HVCN1, KLF9, AREG, PHB2, FOS, SUMO2, KLB, RASSF1, HS6ST1, NDRG1, FOXG1, CEACAM16, UGDH, KCNIP3, TRAF2, NCOR2, GRIN1, KCNK9, RPE65, UBE2I, SMYD1, KCNE3, CHRNA9, CBFA2T2, FEV, UPF1, MAP3K8, DMD, NR1I2, MTOR, SULT1E1, CHD4, TARBP2, ARX, TRAF3, CEBPA, EFNA5, MYSM1, KMT2C
Column: pnas.2213099120.sd04.xlsx-UP-1-Significant_upstream_regulators_and_their_targeted_genes
Caption: Dataset S04 (XLSX)  Click here for additional data file

Genes (366): CYP26B1, CYP19A1, AGER, IHH, E2F5, CX3CR1, E2F6, ITGB1, FOXF2, GLIS2, GNA13, COL5A1, SPI1, DSP, SNAI1, CLEC4G, CCR1, CXCR4, ERCC6, ADAMTS13, THBS1, CDC73, PDGFB, HPS1, HIF3A, IRF8, ICAM1, C9, ODC1, RORC, MYF6, TEAD4, IGSF11, PTGS1, GREB1, IFNAR1, EIF2AK4, UBA7, NOS2, MITF, HTT, YBX1, THBS4, NLRP12, ADIPOQ, ISL2, CHADL, HOXC6, CYP26A1, MEN1, OTX2, UGCG, PRKG1, ADAM9, ELMO1, NFYB, ERN2, NOTCH1, COL1A2, RAC1, MAP3K1, PIK3CB, GNA12, ALKBH1, ITGA9, PLA2G5, CTNNB1, IL17A, GRIN1, GFI1, LDLR, YAP1, ALOX5, NR3C1, S1PR3, FOXC2, MAP2K3, RETNLB, LCN2, YWHAZ, C5AR1, FOXM1, HDAC1, IFNG, ADH5, GIP, FOXO3, PIK3R1, PROX1, LATS2, NUPR1, KCNK2, FOS, RCAN1, GSTZ1, IL6, KLF6, FGFR2, MYD88, SUCO, MESP1, WNT4, ANXA6, ACTC1, APOM, EIF2A, BMP10, VIM, CD44, NPR1, PTGS2, CD2AP, TBXA2R, CTSS, OSTM1, RALA, SLC14A2, ABCB4, FMR1, AR, SPOP, PF4, CRTAP, SIN3A, TLR4, GFUS, ROCK1, P2RX7, TNF, IL17RC, FAM3B, ID3, NOS3, MED28, SOX3, NOX4, RHO, SMAD4, UBE2K, EIF2B5, KCNN4, MSTN, SLC9A1, LGR6, PIM3, ATF4, ACE2, LGALS3, CDKN2A, DSPP, KDM5B, ADAMTS18, TP53, GATA4, LMX1B, ENPP1, MAT2A, MYOCD, ITGAV, FBN1, PIK3CG, STAT5B, USP2, FOXC1, MEF2D, MIF, ARRB2, CERS2, GFI1B, LRRC32, RNF111, LOXL1, SNAI2, FOSL2, CALR, TNFSF14, OSM, CCR2, IL11RA, MRTFA, RUNX2, COL4A3, IL18R1, ACVR2A, CXCL12, PPARG, PDCD1, TGFB1, MARK2, IKBKG, RIPK3, IL1A, CAMP, MMP9, IL6R, TRIM28, BARX2, SIRT6, GHSR, FKBP10, IKZF4, CTDSPL2, STAT3, XPA, CD47, SGMS2, SMAD7, PDPK1, JAK1, DIO3, LRPAP1, S1PR4, DES, PDCD10, CDON, PPARGC1A, RIOX1, NR4A1, HMX2, BHLHE40, F2RL1, LGALS1, PKD1, SMO, IRAK3, TNFRSF1A, SIGLEC10, FOXO1, TICAM1, TRIM72, SKIL, SPHK1, EBF2, KCNIP3, NNMT, DNMT3A, FAS, NR3C2, DCN, SMPD1, PPP1R18, ARRB1, BNIP3L, XDH, UPK3A, SEMA7A, ADA, ELK3, ARHGEF12, LTBP1, FOXA1, GDF11, AHR, HEMK2, ESR1, MAP4K4, HOXA4, PKP2, RXFP1, TFEB, HBEGF, APOE, SETD2, GPX1, SMTNL1, PFKFB3, ID2, SLC22A5, OLIG2, IGF2BP1, NCOA5, SASH1, DRD2, CDK12, PRKCB, KL, ELOVL3, KMT2A, TCF20, VEGFA, FOXO4, IKBKB, S1PR2, C3AR1, BAG1, MKX, ZBTB18, PRKAA2, PROC, EZH2, NT5E, STAT1, NRAS, TP63, ASIP, PAM, PRKCZ, NR1H4, LIPE, ITGB2, GLI1, INHA, NFYC, PDE3B, ITGB6, LRP6, HIF1A, EGR1, ENG, MALT1, TXLNG, MMP2, LIPG, HOXA10, CCN2, FHL2, RPL13A, AGTR1, LATS1, MECP2, XPO1, PYGO2, TSHR, LTBR, CBFB, MAP3K5, CSF1, GJC1, TAF4B, ITGB3, SMAD3, CCL1, SUCNR1, KLF10, NKX3-1, TREM2, MGP, POSTN, ALDH2, MNT, IKZF1, IL4, USP1, VWF, UPK2, EGLN1, IL10, PROKR1, LEPR, GSN, SCAP, ALDH1A2, TRAF3IP2, IRF1, FREM1, TIMP3, EEF2K, MRTFB, ATMIN, HTR2A, USP18, NCF1, TRPS1, KCNJ10, GLI3, CAV1
Column: pnas.2213099120.sd04.xlsx-DOWN-1-Significant_upstream_regulators_and_their_targeted_genes
Caption: Dataset S04 (XLSX)  Click here for additional data file

Paper: PMC9910458
